Source: Rummagene, which extracts columns of genes from supplementary tables. Genes are given as human symbols even where the study used another organism, and not in the table's order.

Genes (7): ALKBH5 METTL14 METTL3 WTAP YTHDF1 YTHDF2 YTHDF3
Column: 11010_2024_Article_5040.nxml-Table_1-m6A_regulators

Genes (13): AKT1 ETS1 GFI1 HDAC4 HK2 JMJD8 PER1 PERP PKMYT1 SOCS2 SOX2 WIF1 YAP1
Column: 11010_2024_Article_5040.nxml-Table_1-Target

Paper: PMC11254988
